Paper: PMC11347274
Gene lists read by software from the paper's tables and supplementary files (Rummagene). Names were converted to human gene symbols, whatever the organism studied; row order is not kept.

Column: Table3.XLSX-Sheet1-Unnamed_1
Genes (8): DSP SLC2A5 SOD2 TEK FDPS RHEB B4GALT1 HNMT
